Paper: PMC7328665
Gene lists read by software from the paper's tables and supplementary files (Rummagene). Names were converted to human gene symbols, whatever the organism studied; row order is not kept.

Column: fphys-11-00633.nxml--Gene
Caption: Primers were purchased from Eurogentec (Le Tremblay, France) and their sequence are presented in **Table 1**  Accession numbers and sequences of the forward and reverse primers used to quantify gene1 expression by RT-qPCR18SADIPOQANKRD1ANKRD46ANTXR1CD36CTGFDAG1DYSFENPP2FABP4FASNFBN1MTX3MYH13MYF5MYOD1MYOGPCNAPDE3BPDGFRAPITX2PLIN2PNPLA7PPARGSGCBTGFB1TUBB4BTWIST1
Genes (28): ANTXR1, DYSF, TWIST1, SGCB, MTX3, CD36, PDGFRA, FABP4, ANKRD46, PPARG, PNPLA7, FBN1, MYH13, PDE3B, TGFB1, CCN2, MYF5, PCNA, DAG1, FASN, ANKRD1, ADIPOQ, PLIN2, MYOD1, MYOG, TUBB4B, ENPP2, PITX2
